Paper: PMC11131998
Source: Rummagene, which extracts columns of genes from supplementary tables. Genes are given as human symbols even where the study used another organism, and not in the table's order.

Column: aging-16-205807-s002.xlsx-Sheet1-Supplementary_Table_1_The_programmed_cell_death_PCD_genes_acquired_from_Zou_et_al_2022
Genes (567): AATF, ABL1, ACAA2, ACKR3, ACVR1, ACVR1B, ADORA1, AEN, AGT, AGTR2, AIFM1, AKT1, ANXA6, APAF1, APPL1, AR, ARHGEF2, ARL6IP5, ARMC10, ARRB2, ASAH2, ATF3, ATF4, ATM, ATP2A1, ATP2A3, ATP5IF1, AVP, BAD, BAG3, BAG5, BAG6, BAK1, BAX, BBC3, BCL10, BCL2, BCL2A1, BCL2L1, BCL2L10, BCL2L11, BCL2L12, BCL2L14, BCL2L2, BCL3, BCLAF1, BDKRB2, BDNF, BECN1, BID, BIK, BIRC6, BLOC1S2, BMF, BMP4, BMP5, BMPR1B, BNIP3, BNIP3L, BOK, BRCA1, BRCA2, BRSK2, BTK, CAAP1, CASP1, CASP10, CASP12, CASP2, CASP3, CASP4, CASP5, CASP8, CASP8AP2, CASP9, CAV1, CCAR2, CCK, CD14, CD24, CD27, CD28, CD38, CD3E, CD44, CD5, CD70, CD74, CDIP1, CDKN1A, CDKN2D, CEBPB, CFLAR, CHAC1, CHCHD10, CHEK2, CIB1, CIDEB, CLU, COA8, COL2A1, CRADD, CREB3, CREB3L1, CRH, CRIP1, CSF2, CSNK2A1, CSNK2A2, CTH, CTNNA1, CTSC, CTTN, CUL1, CUL2, CUL3, CUL4A, CUL5, CX3CL1, CX3CR1, CXCL12, CYLD, CYP1B1, DAB2IP, DAP, DAP3, DAPK1, DAPK2, DAPK3, DAPL1, DAXX, DBH, DCC, DDIAS, DDIT3, DDIT4, DDX3X, DDX47, DDX5, DEDD, DEDD2, DELE1, DEPTOR, DIABLO, DIDO1, DNAJA1, DNAJC10, DNM1L, DPF2, DYRK2, E2F1, E2F2, EDA2R, EIF2AK3, ELL3, ENO1, EP300, EPHA2, EPO, ERBB3, ERCC6, ERN1, ERN2, ERO1A, ERP29, EYA1, EYA2, EYA3, EYA4, FADD, FAF1, FAIM, FAIM2, FAM162A, FAS, FASLG, FASTK, FBH1, FBXW7, FEM1B, FGA, FGB, FGF10, FGFR1, FGFR3, FGG, FHIT, FIGNL1, FIS1, FNIP2, FSTL1, FXN, FYN, FZD9, G0S2, GABARAP, GATA1, GATA4, GCLM, GDNF, GFRAL, GGCT, GHITM, GNAI2, GNAI3, GPER1, GPX1, GRINA, GSDME, GSK3A, GSK3B, GSKIP, GSTP1, GZMB, HDAC1, HERPUD1, HGF, HIC1, HIF1A, HINT1, HIP1, HIP1R, HIPK1, HIPK2, HMGB2, HMOX1, HNRNPK, HRAS, HRK, HSPA1A, HSPA1B, HSPB1, HTRA2, HTT, HYAL2, HYOU1, ICAM1, IFI16, IFI27, IFI27L1, IFI27L2, IFI6, IFNB1, IFNG, IGF1, IKBKE, IL12A, IL19, IL1A, IL1B, IL2, IL20RA, IL33, IL4, IL6R, IL7, INCA1, ING2, ING5, INHBA, INHBB, INS, ITGA6, ITGAM, ITGAV, ITM2C, ITPR1, ITPRIP, IVNS1ABP, JAK2, JMY, JUN, KDM1A, KITLG, KRT18, KRT8, LCK, LGALS12, LGALS3, LRRK2, LTBR, LY96, MADD, MAEL, MAGEA3, MAP2K5, MAP3K5, MAPK7, MAPK8, MAPK8IP1, MAPK8IP2, MAPK9, MARCHF7, MAZ, MCL1, MDM2, MELK, MFF, MIF, MKNK2, MLH1, MLLT11, MMP9, MNT, MOAP1, MPV17L, MSH2, MSH6, MSX1, MUC1, MUL1, MYBBP1A, NACC2, NANOS3, NBN, NCK1, NCK2, NDUFA13, NDUFS3, NFATC4, NFE2L2, NGF, NGFR, NHERF1, NKX3-1, NLE1, NME5, NMT1, NOC2L, NOG, NOL3, NONO, NOS3, NOX1, NR4A2, NUPR1, OPA1, P2RX4, P2RX7, P4HB, PAK2, PAK5, PARK7, PARP1, PARP2, PAWR, PCGF2, PDCD10, PDCD5, PDCD6, PDIA3, PDK1, PDK2, PDPK1, PDX1, PEA15, PELI3, PERP, PF4, PHIP, PHLDA3, PIAS4, PIDD1, PIH1D1, PIK3R1, PINK1, PLAGL2, PLAUR, PLEKHF1, PLSCR3, PMAIP1, PML, POLB, POU4F1, POU4F2, PPARD, PPIA, PPIF, PPM1F, PPP1CA, PPP1R13B, PPP1R15A, PPP2R1B, PPP3CC, PPP3R1, PRDX2, PRELID1, PRKCA, PRKCD, PRKDC, PRKN, PRKRA, PRODH, PSEN1, PSMD10, PSME3, PTEN, PTGIS, PTH, PTPMT1, PTPN1, PTPN2, PTPRC, PTTG1IP, PYCARD, QARS1, RACK1, RAF1, RB1, RB1CC1, RBCK1, RELA, RET, RFFL, RHOT1, RHOT2, RIPK1, RIPK3, RNF183, RNF186, RNF34, RNF41, RPL11, RPL26, RPS27L, RPS3, RPS6KB1, RPS7, RRP8, RTKN2, RTL10, S100A8, S100A9, SCG2, SCN2A, SCRT2, SELENOK, SELENOS, SENP1, SEPTIN4, SERINC3, SERPINE1, SFN, SFPQ, SFRP1, SFRP2, SGMS1, SGPL1, SGPP1, SH3RF1, SHH, SHISA5, SIAH1, SIAH2, SIRT1, SIVA1, SKIL, SLC25A5, SLC35F6, SMAD3, SNAI1, SNAI2, SNW1, SOD1, SOD2, SORT1, SP100, SRC, SRPX, SST, SSTR3, STK11, STK24, STK25, STK3, STK4, STRADB, STX4, STYXL1, SYVN1, TAF9, TAF9B, TCF7L2, TERT, TFDP1, TFDP2, TFPT, TGFB1, TGFB2, TGFBR1, THBS1, TICAM1, TICAM2, TIMM50, TIMP3, TLR3, TLR4, TM2D1, TMBIM1, TMBIM6, TMC8, TMEM102, TMEM109, TMEM117, TMEM14A, TMEM161A, TNF, TNFAIP3, TNFRSF10A, TNFRSF10B, TNFRSF10C, TNFRSF12A, TNFRSF1A, TNFRSF1B, TNFRSF25, TNFSF10, TNFSF12, TOPORS, TP53, TP53BP2, TP63, TP73, TPD52L1, TPT1, TRADD, TRAF1, TRAF2, TRAF7, TRAP1, TRIAP1, TRIB3, TRIM32, TRIM39, TXNDC12, TYROBP, UACA, UBB, UBE2K, UBE4B, UBQLN1, UMOD, UNC5B, URI1, USP28, USP47, VDAC2, VNN1, WDR35, WNT4, WWOX, XBP1, YAP1, YBX3, YWHAB, YWHAE, YWHAG, YWHAH, YWHAQ, YWHAZ, ZC3HC1, ZDHHC3, ZMYND11, ZNF205, ZNF385A, ZNF385B, ZNF622, ZSWIM2

Column: aging-16-205807-s002.xlsx-Sheet1-Unnamed_1
Genes (364): ABL1, ABL2, ACER2, ADRA1A, ADRB2, AKT1, AMBRA1, ATF6, ATG101, ATG13, ATG14, ATG2A, ATG2B, ATG5, ATG7, ATM, ATP13A2, ATP6V0A1, ATP6V0A2, ATP6V0B, ATP6V0C, ATP6V0D1, ATP6V0D2, ATP6V0E1, ATP6V0E2, ATP6V1A, ATP6V1B1, ATP6V1B2, ATP6V1C1, ATP6V1C2, ATP6V1D, ATP6V1E1, ATP6V1E2, ATP6V1G1, ATP6V1G2, ATP6V1H, AUP1, BAD, BAG3, BCL2, BCL2L11, BECN1, BMF, BNIP3, BNIP3L, BOK, C9orf72, CALCOCO2, CAMKK2, CAPN1, CAPNS1, CASP1, CDC37, CDK5, CDK5R1, CHMP4A, CHMP4B, CISD2, CLEC16A, CLN3, CLU, CPTP, CSNK2A2, CTSA, CTTN, DAP, DAPK1, DAPK2, DAPK3, DAPL1, DCN, DDIT3, DDRGK1, DEPDC5, DEPP1, DHRSX, DNM1L, DRAM1, DRAM2, EEF1A1, EEF1A2, EIF2AK4, EIF4G1, EIF4G2, ELAPOR1, EP300, EPM2A, ERCC4, ERN1, EXOC1, EXOC4, EXOC7, EXOC8, FBXL2, FBXO7, FBXW7, FEZ1, FEZ2, FLCN, FOXK1, FOXK2, FOXO1, FOXO3, FTH1, FTL, FYCO1, FZD5, GAPDH, GATA4, GBA1, GFAP, GNAI3, GOLGA2, GPR137, GPR137B, GPSM1, GSK3A, GSK3B, HAX1, HDAC6, HERC1, HGF, HIF1A, HMGB1, HMOX1, HSP90AA1, HSPA8, HSPB1, HSPB8, HTR2B, HTRA2, HTT, HUWE1, IFI16, IFNG, IKBKG, IL10, IL10RA, IL4, IRGM, ITPR1, KAT5, KAT8, KDM4A, KDR, KEAP1, KIF25, KLHL22, KLHL3, LACRT, LAMP1, LAMP2, LAMP3, LAMTOR1, LAMTOR2, LAMTOR3, LAMTOR4, LAMTOR5, LARP1, LEP, LEPR, LGALS8, LRRK2, LRSAM1, LZTS1, MAP1LC3A, MAP1LC3B, MAP1LC3C, MAP3K7, MAPK15, MAPK3, MAPK8, MAPT, MCL1, MEFV, MET, MFN2, MFSD8, MID2, MLST8, MT3, MTCL1, MTCL2, MTCL3, MTDH, MTM1, MTMR3, MTMR4, MTMR8, MTMR9, MTOR, NCOA4, NEDD4, NLRP6, NOD1, NOD2, NPC1, NPRL2, NRBP2, NUPR1, OPTN, ORMDL3, OSBPL7, PAFAH1B2, PARK7, PHB2, PHF23, PIK3C2A, PIK3C3, PIK3CA, PIK3CB, PIK3R2, PIM2, PINK1, PIP4K2A, PIP4K2B, PIP4K2C, PJVK, PLEKHF1, PLK2, PLK3, POLDIP2, PRKAA1, PRKAA2, PRKAB1, PRKAB2, PRKACA, PRKAG1, PRKAG2, PRKAG3, PRKD1, PRKN, PSAP, PTPN22, PYCARD, QSOX1, RAB39B, RAB3GAP1, RAB3GAP2, RAB7A, RAB8A, RALB, RASIP1, RB1CC1, RETREG1, RETREG3, RHEB, RIPK2, RMC1, RNF152, RNF41, RNF5, ROCK1, RPTOR, RRAGA, RRAGB, RRAGC, RRAGD, RUBCN, RUFY4, SCFD1, SCOC, SEC22B, SESN1, SESN2, SESN3, SH3BP4, SH3GLB1, SIRT1, SIRT2, SLC38A9, SMCR8, SMG1, SNCA, SNRNP70, SNX32, SNX5, SNX6, SPTLC1, SPTLC2, SQSTM1, SREBF1, SREBF2, STAT3, STBD1, STING1, STK11, STUB1, SUPT5H, SVIP, SYNPO2, TAB2, TAB3, TBC1D14, TBC1D25, TBK1, TEX264, TFEB, TICAM1, TIGAR, TLK2, TMEM150A, TMEM150B, TMEM150C, TMEM39A, TMEM39B, TMEM59, TOMM7, TP53, TP53INP1, TP53INP2, TPCN1, TPCN2, TREM2, TRIB3, TRIM13, TRIM14, TRIM21, TRIM22, TRIM27, TRIM34, TRIM38, TRIM5, TRIM6, TRIM65, TRIM68, TRIM8, TRIML1, TRIML2, TSC1, TSC2, TSPO, UBA5, UBQLN1, UBQLN2, UBQLN4, UCHL1, UFC1, UFL1, UFM1, ULK1, USP10, USP13, USP30, USP33, USP36, UVRAG, VDAC1, VPS13C, VPS13D, VPS26A, VPS26B, VPS35, WAC, WASHC1, WDFY3, WDR24, WDR41, WDR6, WDR81, WIPI2, ZC3H12A, ZKSCAN3, ZMPSTE24

Column: aging-16-205807-s002.xlsx-Sheet1-Unnamed_2
Genes (219): ABCA2, ABCB9, ACP2, ACP5, ADGRE2, AGA, AP1B1, AP1G1, AP1M1, AP1M2, AP1S1, AP1S2, AP1S3, AP3B1, AP3B2, AP3D1, AP3M1, AP3M2, AP3S1, AP3S2, AP4B1, AP4E1, AP4M1, AP4S1, ARF1, ARL8B, ARSA, ARSB, ARSG, ASAH1, ATP10B, ATP13A2, ATP6AP1, ATP6V0A1, ATP6V0A2, ATP6V0A4, ATP6V0B, ATP6V0C, ATP6V0D1, ATP6V0D2, ATP6V1H, BLK, BLOC1S1, BLOC1S2, BORCS5, BORCS6, BTK, CBL, CD164, CD300A, CD63, CD68, CD84, CHGA, CLN3, CLN5, CLNK, CLTA, CLTB, CLTC, CLTCL1, CLU, CPLX2, CTNS, CTSA, CTSB, CTSC, CTSD, CTSE, CTSF, CTSG, CTSH, CTSK, CTSL, CTSO, CTSS, CTSV, CTSW, CTSZ, DEF8, DNASE2, DNASE2B, ENTPD4, FER, FERRY3, FES, FGR, FLCN, FOXF1, FTH1, FTL, FUCA1, GAA, GAB2, GALC, GALNS, GATA2, GBA1, GCC2, GGA1, GGA2, GGA3, GLA, GLB1, GM2A, GNPTAB, GNPTG, GNS, GUSB, HDAC6, HEXA, HEXB, HGS, HGSNAT, HMOX1, HPS6, HSPA8, HYAL1, IDS, IDUA, IGF2R, IL13, IL13RA2, IL4, IL4R, KIF1B, KIT, KXD1, LAMP1, LAMP2, LAMP3, LAMTOR1, LAPTM4A, LAPTM4B, LAPTM5, LAT, LAT2, LGALS9, LGMN, LIPA, LRRK2, LYN, M6PR, MAN2B1, MANBA, MAP1LC3A, MAP6, MCOLN1, MFSD8, MILR1, MRGPRX2, MT3, MYH9, NAGA, NAGLU, NAGPA, NAPSA, NCOA4, NDEL1, NEDD4, NEU1, NPC1, NPC2, NR4A3, PDPK1, PIK3C3, PIK3CD, PIK3CG, PIP4K2A, PIP4K2B, PIP4P1, PLA2G15, PLA2G3, PLEKHM1, PLEKHM2, PPT1, PPT2, PSAP, PSAPL1, PTGDR, PTGDS, RAB34, RAB3A, RAB7A, RAC2, RUBCNL, S100A13, SCARB2, SGSH, SLC11A1, SLC11A2, SLC17A5, SMPD1, SNAP23, SNAPIN, SNX16, SNX4, SORL1, SORT1, SPAG9, SPHK2, SQSTM1, STXBP1, STXBP2, SUMF1, SYK, SYTL4, TCIRG1, TFEB, TMEM106B, TPP1, TSLIG3A, UNC13D, VAMP7, VAMP8, VPS33A, VPS33B, VPS4A, ZFYVE16

Column: aging-16-205807-s002.xlsx-Sheet1-Unnamed_3
Genes (94): AIFM1, ALOX15, BAX, BCL2, BID, BIRC2, BIRC3, CAMK2B, CAPN1, CAPN2, CASP1, CASP8, CFLAR, CHMP1A, CHMP2A, CHMP2B, CHMP4A, CHMP4B, CHMP4C, CHMP5, CHMP6, CHMP7, CYBB, CYLD, DNM1L, EIF2AK2, FADD, FAF1, FAS, FASLG, FTH1, FTL, GLUD1, GLUD2, HMGB1, HSP90AA1, IFNAR1, IFNAR2, IFNB1, IFNG, IFNGR1, IFNGR2, IL1A, IL1B, IL33, IRF9, JAK1, JAK2, JAK3, MAPK8, MLKL, NLRP3, PARP1, PGAM5, PLA2G4A, PPIA, PPID, PYCARD, RBCK1, RIPK1, RIPK3, RNF31, SHARPIN, SMPD1, SPATA2, SQSTM1, STAT1, STAT2, STAT3, STAT4, STAT5A, STAT5B, STAT6, TICAM1, TLR3, TLR4, TNF, TNFAIP3, TNFRSF10A, TNFRSF10B, TNFRSF1A, TNFSF10, TRADD, TRAF2, TRAF5, TRPM7, TYK2, USP21, VDAC1, VDAC2, VDAC3, VPS4A, XIAP, ZBP1

Column: aging-16-205807-s002.xlsx-Sheet1-Unnamed_4
Genes (85): ABCC1, ACACA, ACO1, ACSF2, ACSL1, ACSL3, ACSL4, ACSL5, ACSL6, AIFM2, AKR1C1, AKR1C2, AKR1C3, ALOX12, ALOX15, ALOX5, ATG5, ATG7, ATP5MC3, BACH1, CARS1, CBS, CD44, CHAC1, CISD1, CP, CRYAB, CS, CYBB, DPP4, EMC2, FADS2, FANCD2, FDFT1, FTH1, FTL, FTMT, G6PD, GCLC, GCLM, GLS2, GOT1, GPX4, GSS, HMGCR, HMOX1, HSBP1, HSPB1, IREB2, KEAP1, LPCAT3, MAP1LC3B, MT1G, NCOA4, NFE2L2, NFS1, NOX1, NQO1, OTUB1, PCBP1, PCBP2, PEBP1, PGD, PHKG2, PRNP, PROM2, PTGS2, RPL8, SAT1, SAT2, SLC11A2, SLC1A5, SLC39A14, SLC39A8, SLC3A2, SLC40A1, SLC7A11, SQLE, STEAP3, TF, TFRC, TP53, VDAC2, VDAC3, ZEB1

Column: aging-16-205807-s002.xlsx-Sheet1-Unnamed_5
Genes (51): AIM2, BAK1, BAX, CASP1, CASP3, CASP4, CASP5, CASP6, CASP8, CASP9, CHMP2A, CHMP2B, CHMP3, CHMP4A, CHMP4B, CHMP4C, CHMP6, CHMP7, CYCS, ELANE, GPX4, GSDMA, GSDMB, GSDMC, GSDMD, GSDME, GZMB, HMGB1, IL18, IL1A, IL1B, IL6, IRF1, IRF2, NLRC4, NLRP1, NLRP2, NLRP3, NLRP6, NLRP7, NOD1, NOD2, PJVK, PLCG1, PRKACA, PYCARD, SCAF11, TIRAP, TNF, TP53, TP63

Column: aging-16-205807-s002.xlsx-Sheet1-Unnamed_6
Genes (11): ATG5, ATG7, BECN1, CDH1, CTNNA1, CYBB, MYH14, RHOA, RNF146, RUBCN, UVRAG

Column: aging-16-205807-s002.xlsx-Sheet1-Unnamed_7
Genes (14): ATP7A, ATP7B, CDKN2A, DLAT, DLD, FDX1, GCSH, GLS, LIAS, LIPT1, MTF1, PDHA1, PDHB, SLC31A1

Column: aging-16-205807-s002.xlsx-Sheet1-Unnamed_8
Genes (6): ADPRS, AIFM1, HSPA1A, MIF, OGG1, RNF146

Column: aging-16-205807-s002.xlsx-Sheet1-Unnamed_9
Genes (7): CAMP, ELANE, MIA, MMP1, MPO, PADI4, SLC8A1

Column: aging-16-205807-s002.xlsx-Sheet1-Unnamed_10
Genes (6): CA9, CHUK, IKBKB, IKBKG, NFKB1, RELA

Column: aging-16-205807-s004.xlsx-Sheet1-Supplementary_Table_3_The_359_DEGs_were_identified_between_cluster_1_and_cluster_2
Genes (288): ABCA3, ABCA4, ABCC2, ACTBL2, ADAMTS8, ADGRF1, ADGRF5, ADH1B, AGER, AKR1C1, AKR1C2, AKR1C3, AKR1C4, ALB, ALDOB, ALOX15B, ALPL, ANKRD34B, ANXA13, APOH, AQP1, AQP4, ARHGAP20, ARMC3, ARTN, ATP13A4, B3GAT1, B3GNT7, BAAT, BARX1, BASP1, BCL2L10, BMP3, BMP5, BNIP5, BRINP1, C10orf90, C12orf56, C16orf89, C1orf116, C4BPA, C7orf57, CA10, CA12, CABYR, CACNA2D2, CALCB, CAPN13, CAPN8, CASR, CBX2, CCL17, CCL22, CD1A, CD1B, CD1C, CD1E, CD207, CDH20, CDKL2, CDKN3, CENPA, CENPW, CFAP100, CFAP221, CFTR, CGREF1, CHRNA5, CLDN18, CLDN9, CLEC4F, CLGN, CLIC5, CNTN6, COL4A3, CPA4, CPAMD8, CPB2, CPS1, CRLF2, CRTAC1, CRYM, CSRP2, CTSE, CTSH, CX3CL1, CX3CR1, CYP2B6, CYP4B1, CYP4F3, DACT2, DCAF12L2, DEPDC1, DISP3, DLGAP5, DLL3, DLX2, DMBX1, DNAH11, DNAH2, DPP4, DRC1, DRGX, EFHC2, EGR4, ELFN2, ELOVL4, EMB, ENPP3, ENTREP1, EPHA10, ESYT3, ETNPPL, F11, FAM184A, FCER1A, FCGBP, FGF12, FMO5, FZD10, GAL, GALNT5, GAS2L2, GDF5, GGH, GGTLC1, GLB1L3, GLDC, GNG4, GPC4, GPX2, GREP1, H2BC17, HAS3, HHIP, HHLA2, HLA-DQA2, HLA-DQB2, HLF, HMCN2, HOXC6, HOXD1, HPGD, HPGDS, HS6ST2, ICAM1, IGSF9B, IL37, INHA, INSL4, ITGB8, ITPRID1, KCNJ15, KCNK5, KIAA0408, KLHDC7A, KLK8, KRT32, KRT83, LEP, LGALS12, LIPH, LMO3, LRCOL1, LRRC31, LRRC52, LRRK2, LRRN4, LRRTM1, MACC1, MAMDC2, MARCO, MEGF11, MMP24, MMP28, MS4A15, MS4A2, MUC1, MUC16, MUC21, MUC22, MUC3A, MUCL1, MUCL3, MYBPH, MYH11, MYO1G, NAPSA, NDNF, NEIL3, NKX2-1, NKX2-3, NKX2-8, NMNAT2, NOL4, NPFFR1, NPW, NWD1, ODC1, OIP5, OTOG, P2RY12, PAPPA2, PBK, PCSK1, PFN2, PGBDF, PI15, PI16, PIGR, PITX2, PNMA2, POF1B, POPDC3, PPP1R1B, PPP2R2C, PRDM13, PRDM16, PRODH, PTPN13, PTPRN, RAET1G, RASGRF1, RETN, RGS11, RHEX, ROS1, RUMY3, S100P, SCGB1A1, SCGB3A1, SCN1A, SCN2B, SCN7A, SCTR, SCUBE3, SERPINB5, SFTPA1, SFTPA2, SHC3, SHH, SHISA3, SKA1, SLAMF9, SLC15A1, SLC16A14, SLC16A9, SLC1A7, SLC22A31, SLC30A10, SLC34A2, SLC46A2, SLC4A4, SLC60A1, SLC6A15, SLC6A20, SLC7A11, SORCS2, SPINK4, SPTB, SPX, SRXN1, STC2, STK32A, SULT1C2, SUSD2, SYTL2, TCF24, TDRD5, TGM3, TLR2, TM4SF19, TMEM63C, TMEM74, TMPRSS2, TMSB15A, TNC, TROAP, TTK, TUBAL3, UCHL1, VEPH1, VSIG1, VSIG2, VWA2, VWA3A, WDR72, XKRX

Column: aging-16-205807-s005.xlsx-Sheet1-Unnamed_6
Genes (11): CCL14, CPA3, CX3CR1, CYP1B1, ERGIC1, IKZF3, KIF21B, LMOD3, PLA2G4C, RHOH, SLC16A4

Column: aging-16-205807-s005.xlsx-Sheet1-Unnamed_9
Genes (6): CCL14, CPA3, CX3CR1, IKZF3, KIF21B, SLC16A4

Column: aging-16-205807-s010.xlsx-Sheet1-Unnamed_1
Genes (7): CCL14, CPA3, CX3CR1, GAPDH, IKZF3, KIF21B, SLC16A4
